Source: Rummagene, which extracts columns of genes from supplementary tables. Genes are given as human symbols even where the study used another organism, and not in the table's order.

Genes (12): CCNB1, CDC25A, CDKN1A, GAPDH, HMGB1, HMGB2, MCM2, PHLDA3, RAD51, TGFA, TNFRSF10B, TOP2A
Column: cddis2013412x9.xls-Sheet1-Gene_name
Caption: Click here for additional data file

Genes (56): ALKBH2, APEX2, BLM, BRCA1, BRCA2, BRIP1, DCLRE1C, DDB2, EME1, ERCC1, ERCC5, ERCC6, EXO1, FANCC, FEN1, H2AX, HMGB1, HMGB2, LIG1, MAD2L2, MRE11, MSH2, MSH6, MUTYH, NABP1, NEIL3, OGG1, PARP1, PARP2, PCNA, PMS1, PMS2, POLA1, POLD1, POLD3, POLE, PRKDC, RAD51, RAD51AP1, RAD54B, RAD54L, RBBP8, RFC3, RPA1, RPA2, RPA3, TDP1, TP73, TRIP13, TUBB6, UNG, USP1, XPC, XRCC1, XRCC2, XRCC4
Column: cddis2013412x2.doc-0-Gene_Name
Caption: Click here for additional data file

Genes (83): ADAMTSL4, AEN, ANGPTL4, ANXA4, ARHGEF3, BAX, BBC3, BCL2, BCL6, BIRC3, BIRC5, BLOC1S2, BNIP3, BNIP3L, BRCA1, BRCA2, BTG2, CASP2, CASP8AP2, CCL2, CD70, CDH13, CDKN1A, CITED2, CYCS, CYFIP2, DDIT3, ERCC6, FAIM, FAS, FGF2, GADD45A, GLO1, HIPK3, HMGB1, HMGB2, HSPA1B, HSPD1, HSPE1, IDO1, IGFBP3, IL1B, IL6, INHBA, JMY, MAGED1, MAP3K14, MCF2L, MSH2, MSH6, MYC, NME3, NOTCH1, NUPR1, PHLDA3, PLEKHF1, PLEKHG5, PPP1R15A, PRKDC, PTGS2, RPS27L, RRM2B, SIVA1, SOD2, SORT1, SOX4, TGFA, TGFB2, TNFRSF10B, TNFRSF14, TNFRSF9, TNFSF9, TOP2A, TP53I3, TP53INP1, TP73, TRAF2, TRAF4, TRIAP1, TRIB3, TSC22D3, UNC5B, ZMAT3
Column: cddis2013412x3.doc-0-gene_name
Caption: Click here for additional data file

Genes (44): ACD, BLM, BRCA2, CDC45, CDC6, CDK2, CDT1, DKC1, DNA2, DSCC1, ESCO2, GINS2, HMGA1, HMGB1, MCM2, MCM3, MCM4, MCM5, MCM6, MCM7, MRE11, PCNA, POLA1, POLA2, POLD1, POLD2, POLD3, POLE2, PRIM1, PRIM2, RAD51, RFC2, RFC3, RFC4, RFC5, RPA1, RPA2, SLBP, SMC3, TEP1, TERT, TFAM, TIPIN, TOP3A
Column: cddis2013412x1.doc-0-Gene_Name
Caption: Click here for additional data file

Genes (170): ACER2, ACTA2, ADORA2B, AEN, ANKRA2, ANLN, APOBEC3G, ARHGAP11A, ARHGEF3, ARHGEF39, ARID3A, ARL6IP1, ASPM, ATAD2, ATF3, AURKA, AURKB, BBC3, BEND3, BLOC1S2, BTG2, BUB1, C9orf40, CCNA2, CCNB1, CCNB2, CCNE1, CCNE2, CCNF, CD70, CDC20, CDC25A, CDC25C, CDC6, CDCA2, CDCA3, CDCA7, CDCA7L, CDCA8, CDKN1A, CENPE, CENPF, CES2, CHAC1, CKAP2, CTH, CYFIP2, DCP1B, DCUN1D3, DDB2, DDIT3, DEPDC1, DGKA, DLGAP5, DNAI3, E2F2, E2F8, ERCC6L, FAM111B, FAS, FBXO5, FDXR, FHL2, G2E3, GADD45A, GAS2L3, GDF15, GPRIN1, GTSE1, H2AX, HELLS, HMMR, HSPA4L, IL1A, IL6, INCENP, INHBA, INKA2, IRX3, KIF11, KIF14, KIF15, KIF20A, KIF23, KLF4, KNL1, KNSTRN, LMNB1, LYNX1, MAST4, MCF2L, MCM10, MCM2, MCM3, MDM2, MIS18BP1, MKI67, MMS22L, MSH6, MXD1, NATD1, NCAPG, NDC80, NEIL3, NR1D1, NRF1, NUPR1, PAPPA, PAQR4, PHLDA3, PIMREG, PLCXD1, PLK1, PLK2, PLK3, PLK4, PNMA2, PPM1D, PPP1R15A, PRAG1, PRC1, PRDM1, PRIM1, PSRC1, PTCHD4, RFC4, RHBDL3, RRAD, RRM2B, SACK1D, SAPCD2, SESN1, SESN2, SGO2, SLBP, SLC6A9, SLITRK4, STIL, STOM, TENT5A, TERB2, TGFA, TIGAR, TIPE1, TNFRSF9, TNFSF9, TOB1, TOP2A, TP53INP1, TP73, TRAF4, TRANK1, TRIB3, TRIM22, TROAP, TSC22D3, TTK, UHRF1, UNC5B, UNG, WDR76, WEE1, XPC, XRCC2, ZFPM1, ZMAT3, ZNF367, ZNF79, ZSWIM3, ZXDB
Column: cddis2013412x8.xls-DEGs-6h-Symbol
Caption: Click here for additional data file

Genes (358): ABCA1, ABCA12, ABCB9, ACTA2, AEN, ANKRA2, ANKRD18A, ANLN, APOBEC3B, APOBEC3G, ARHGAP19, ARHGEF3, ARHGEF39, ARL6IP6, ASF1B, ASPM, ATAD2, ATAD5, ATF3, ATOSA, AUNIP, AURKA, AVPI1, BARD1, BAX, BBC3, BBS9, BIRC5, BLM, BRCA1, BRCA2, BRI3BP, BRIP1, BTG2, BUB1, BUB1B, C21orf58, C3, C4orf46, CACNA1C, CALML4, CARHSP1, CCDC15, CCDC174, CCDC85B, CCDC90B, CCNA2, CCNB1, CCNB2, CCNE1, CCNE2, CCNF, CD70, CDC20, CDC25A, CDC45, CDC6, CDC7, CDCA3, CDCA4, CDCA5, CDCA7, CDCA7L, CDCA8, CDK2, CDKN1A, CDT1, CENPF, CENPI, CENPU, CES2, CHAC1, CHAF1A, CHAF1B, CHEK1, CIP2A, CIT, CKAP2, CLSPN, CMBL, CMKLR2, CORO2A, CPEB2, CPEB4, CREBRF, CTH, CUL9, CYFIP2, CYGB, DBF4, DCK, DCLRE1B, DDIT3, DDX11, DEPDC1B, DGKA, DHFR, DHRS13, DLGAP5, DNA2, DNAI3, DNAJC9, DONSON, DSN1, DTL, E2F1, E2F2, E2F8, ECM2, EME1, EMP2, EPS8L2, ERCC6L, ESCO2, ESPL1, EXO1, EZH2, FADS3, FAM111B, FANCA, FANCB, FANCI, FAS, FBXO17, FBXO5, FDXR, FEN1, FGF2, FGFR3, FIGNL1, FIRRM, FST, GADD45A, GALNT5, GAS2L3, GASK1B, GDF15, GINS1, GINS2, GINS3, GPD1L, GPRIN1, GSKIP, GTPBP2, GTSE1, H2AX, HACL2, HASPIN, HAUS1, HAUS5, HAUS8, HELLS, HMGB2, IFT38, IGDCC4, INCENP, INKA2, JARID2, JMY, KDM7A, KIF11, KIF15, KIF18B, KIF20A, KIF22, KIF23, KIF24, KIFC1, KLF4, KNL1, KNSTRN, KNTC1, KRT80, LIN9, LMNB1, LMNB2, LRIG1, LRR1, LRRC20, LRRC45, LRRCC1, LURAP1L, LYNX1, LYPD6, MAST4, MASTL, MCC, MCM10, MCM2, MCM3, MCM4, MCM5, MCM6, MCM7, MCM8, MCMBP, MDM2, MEX3D, MICU3, MKI67, MKNK2, MMS22L, MOCOS, MSH6, MTBP, MVB12A, MXD1, MXD3, MYBL2, MYO19, NACAD, NASP, NATD1, NCAPD2, NCAPD3, NCAPG, NCAPH, NDC80, NECTIN4, NEIL3, NIBAN1, NOD1, NRGN, NTN4, NTPCR, NUPR1, NXPH2, ORAI3, ORC1, ORC6, PAPPA, PAPPA2, PAQR4, PASK, PCMTD1, PHF13, PHLDA3, PIMREG, PLAC8, PLCXD1, PLEKHF1, PLK1, PLK2, PLK3, PLK4, PNRC1, POLA1, POLA2, POLD1, POLD3, POLE, POLE2, POLQ, PPM1D, PPP1R15A, PRC1, PRDM1, PRIM1, PRR11, PSRC1, PTCHD4, RAB15, RAB39B, RACGAP1, RAD18, RAD51AP1, RAD54L, RBL1, RFC2, RFC3, RFC4, RFC5, RFWD3, RHBDL3, RIOK3, RMI1, RRAD, RRM2, RRM2B, RTTN, RWDD3, SACK1D, SAMD1, SAPCD2, SAT1, SCG5, SESN1, SESN2, SH3BGR, SHC4, SHCBP1, SIRPA, SKP2, SLBP, SLC17A5, SLC1A3, SLC25A10, SLC25A40, SLC6A9, SLFN11, SORBS2, SPAG5, SPC24, SPC25, SPIN4, STIL, STOM, SYNE2, TACC3, TCF19, TEDC2, TENT5A, TGFA, THEM6, TICRR, TIGAR, TK1, TMEM67, TNFRSF9, TNFSF9, TOB1, TOE1, TOM1, TONSL, TP53I3, TP53INP1, TP73, TRIAP1, TRIB3, TRIM22, TROAP, TTK, UBE2T, UBR7, UHRF1, UNC5B, UNG, USP1, WDHD1, WDR62, WDR76, WEE1, WRAP53, XPC, XRCC2, YPEL5, ZBTB20, ZFYVE28, ZGRF1, ZIK1, ZMAT3, ZNF333, ZNF367, ZNF468, ZNF513, ZNF530, ZNF93, ZWINT
Column: cddis2013412x8.xls-DEGs-12h-Symbol
Caption: Click here for additional data file

Genes (677): AADAC, ABCA12, ACAT2, ACBD7, ACTA2, ADAMTS7, ADCY3, AEN, AFDN, AGTRAP, ALDH3A1, ANK1, ANLN, ANP32B, ANP32E, AOX1, APOBEC3B, APOBEC3G, ARHGAP11A, ARHGAP19, ARHGAP33, ARHGEF3, ARHGEF39, ARL6IP1, ARL6IP6, ASF1B, ASPM, ATAD2, ATAD5, ATF3, ATL2, ATP8B3, AUNIP, AURKA, AURKB, AVPI1, B3GNT5, BARD1, BBC3, BBS1, BDKRB1, BEND3, BIRC5, BLM, BORA, BRCA1, BRCA2, BRIP1, BTG2, BUB1, BUB1B, C18orf54, C1orf21, C21orf58, C3, C4orf46, C5, C5orf34, C9orf40, CABLES2, CALCOCO1, CARHSP1, CASP2, CASP8AP2, CBR3, CBX2, CBX3, CBX5, CCDC138, CCDC15, CCDC150, CCDC174, CCDC18, CCDC57, CCDC77, CCHCR1, CCL2, CCNA2, CCNB1, CCNB2, CCNE1, CCNE2, CCNF, CCP110, CCSAP, CD68, CD70, CDC20, CDC25A, CDC25B, CDC25C, CDC45, CDC6, CDC7, CDCA2, CDCA3, CDCA4, CDCA5, CDCA7, CDCA7L, CDCA8, CDK1, CDK2, CDKN1A, CDKN2D, CDKN3, CDT1, CENPA, CENPE, CENPF, CENPH, CENPI, CENPK, CENPL, CENPM, CENPN, CENPO, CENPP, CENPQ, CENPU, CENPW, CEP128, CEP135, CEP295, CEP44, CEP55, CEP70, CEP78, CEP85, CES2, CGAS, CHAF1A, CHAF1B, CHEK1, CHRAC1, CHTF18, CIP2A, CIT, CKAP2, CKAP2L, CKS1B, CKS2, CLDN1, CLEC11A, CLGN, CLIP3, CLSPN, CMKLR2, CMPK2, CNTRL, CNTROB, CPA4, CPAP, CPEB2, CSE1L, CSRP2, CXCL8, CYFIP2, CYGB, CYSTM1, DBF4, DBF4B, DCK, DCLK2, DCLRE1B, DCTPP1, DDIAS, DDIT3, DDX11, DEK, DEPDC1, DEPDC1B, DGKA, DHFR, DHRS1, DHRS7, DIAPH3, DLGAP5, DNA2, DNAI3, DNAJC9, DNMT1, DNMT3B, DONSON, DSCC1, DSN1, DTL, DTYMK, DUSP9, DUT, E2F1, E2F2, E2F8, ECT2, EEIG2, EME1, EML2, EMP2, EPB41L2, EPS8L2, ERCC6L, ERI1, ESCO2, ESPL1, EXO1, EXOSC2, EXOSC8, EXOSC9, EZH2, FADS3, FAM111A, FAM111B, FAM229B, FANCA, FANCB, FANCD2, FANCE, FANCG, FANCI, FANCM, FAS, FBXO43, FBXO48, FBXO5, FDXR, FEN1, FHL2, FIGNL1, FIRRM, FKBP5, FLRT2, FN3KRP, FOXM1, FST, FUS, FZD7, G2E3, GADD45A, GALNT5, GAS2L3, GASK1B, GDF15, GEMIN4, GEN1, GGCT, GINS1, GINS2, GINS3, GINS4, GJC1, GLI2, GMNN, GMPS, GPR87, GPRIN1, GPSM2, GREB1, GSTCD, GTSE1, H1-2, H2AX, H2AZ1, H2AZ2, H2BC5, HACD2, HADH, HASPIN, HAT1, HAUS1, HAUS2, HAUS3, HAUS5, HAUS6, HAUS8, HELLS, HIRIP3, HJURP, HMGB1, HMGB2, HMGB3, HMGN2, HMMR, HNRNPR, HPRT1, HROB, HSD3B7, HSPA1A, HSPA1B, IGDCC4, IGFBP4, IL1A, IL1B, IL32, IL6, INAVA, INCENP, INKA2, IQGAP3, ITGB3BP, KCNK6, KIAA1549L, KIF11, KIF14, KIF15, KIF18A, KIF18B, KIF20A, KIF20B, KIF21B, KIF22, KIF23, KIF24, KIF2C, KIF4A, KIFC1, KLF2, KLF4, KNL1, KNSTRN, KNTC1, KPNA2, KRT81, KYNU, LBR, LIN54, LIN9, LMNB1, LMNB2, LRP1B, LRR1, LRRC45, LRRC8C, LRRCC1, LSM5, LSM6, LYNX1, LYPD6, MAD2L1, MAD2L2, MASTL, MCC, MCM10, MCM2, MCM3, MCM4, MCM5, MCM6, MCM7, MCM8, MCMBP, MDC1, MDM2, MEGF6, MELK, METTL4, MEX3D, MGME1, MIS18A, MIS18BP1, MKI67, MKNK2, MMD, MMS22L, MND1, MNS1, MPHOSPH9, MR1, MRE11, MSH2, MSH6, MTBP, MTFR2, MUTYH, MXD1, MXD3, MXI1, MYBL1, MYBL2, MYO19, MZT1, N4BP2, NASP, NATD1, NCAPD2, NCAPD3, NCAPG, NCAPG2, NCAPH, NCAPH2, NDC1, NDC80, NDE1, NEBL, NECTIN4, NEDD1, NEIL3, NEK2, NEMP1, NET1, NETO2, NEURL1B, NOD1, NRGN, NRM, NSD2, NTAQ1, NUCKS1, NUDT15, NUF2, NUP107, NUP155, NUP160, NUP188, NUP205, NUP35, NUP37, NUP85, NUSAP1, OIP5, ORC1, ORC6, OSGEPL1, OXCT1, PABIR2, PAPPA, PAPPA2, PAQR4, PAQR8, PARP2, PARPBP, PASK, PAXIP1, PBK, PCDH9, PCGF6, PCLAF, PCNT, PFAS, PGP, PHF19, PHLDA3, PHTF2, PHYKPL, PIF1, PIM1, PIMREG, PKMYT1, PKN3, PLCXD1, PLEKHF1, PLK1, PLK2, PLK3, PLK4, PLXNA2, PLXNB3, PNMA2, PNRC1, POC1A, POLA1, POLA2, POLD1, POLD3, POLE, POLE2, POLE3, POLQ, POLR1E, PPIH, PPP1R15A, PRC1, PRDM1, PRELID2, PRIM1, PRIM2, PRIMPOL, PRPS2, PRR11, PSMC3IP, PSRC1, PTCHD4, PTMA, PTPRU, PTTG1, RAB27B, RACGAP1, RAD18, RAD21, RAD51, RAD51AP1, RAD54B, RAD54L, RANGAP1, RBBP8, RBL1, RBMX, RBMXL1, RCC1, RCCD1, RECQL4, REEP4, RFC2, RFC3, RFC4, RFC5, RFLNB, RFWD3, RHBDL3, RHNO1, RHPN2, RILP, RMI1, RMI2, RNASEH2A, RNF138, RNF26, RPA2, RPGR, RPS27L, RRAD, RRM1, RRM2, RTKN2, RTTN, RUMY1, RUMY2, RUMY4, SAAL1, SACK1D, SAMD1, SAPCD2, SASS6, SAT1, SCARA3, SDSL, SEMA3B, SERPINE1, SERPINE2, SESN1, SESN2, SEZ6L2, SFPQ, SFXN2, SGO1, SGO2, SH3BGR, SHCBP1, SHISA2, SIRPA, SKA1, SKA2, SKA3, SKP2, SLBP, SLC25A10, SLC25A40, SLC29A1, SLC43A2, SLC43A3, SLCO4A1, SLF1, SLFN11, SMC1A, SMC2, SMC3, SMC4, SMC6, SMCHD1, SP4, SPAG5, SPC24, SPC25, SPDL1, SPIN4, SPINDOC, SRSF2, SSC5D, SSRP1, STIL, STMN1, STOM, STRIP2, SUV39H1, SUV39H2, SYNE2, TACC3, TAF5, TBC1D19, TBC1D2, TBC1D31, TBL1X, TCF19, TDP1, TEDC1, TEDC2, TEX30, TFAM, TFAP4, TGFA, THOC3, TICRR, TIFA, TIGAR, TIMELESS, TIPE1, TIPIN, TJP2, TK1, TLE3, TMEM106C, TMEM107, TMEM132B, TMEM134, TMEM67, TMEM97, TMPO, TMT1A, TNFRSF14, TNFSF9, TOE1, TONSL, TOP2A, TOPBP1, TP53I3, TP53INP1, TPX2, TRAIP, TRIB3, TRIM22, TRIM59, TRIP13, TROAP, TRPC3, TTF2, TTK, TUBGCP3, TYMS, U2AF1L4, UBE2C, UBE2S, UBE2T, UBR7, UHRF1, UNC5B, UNG, USP1, USP13, USP28, VANGL1, VRK1, WDHD1, WDR62, WDR76, WEE1, XRCC2, XRCC3, XRCC4, YEATS4, YWHAH, ZBTB14, ZDHHC13, ZGRF1, ZHX2, ZIK1, ZMAT3, ZNF22, ZNF331, ZNF367, ZNF385A, ZNF395, ZNF519, ZNF530, ZNF714, ZNF79, ZW10, ZWILCH, ZWINT
Column: cddis2013412x8.xls-DEGs-24h-Symbol
Caption: Click here for additional data file

Genes (1416): ABCA3, ABCA6, ABCB10, ABCE1, ABCG2, ABHD11, ABHD17C, ACD, ACTA2, ACTL6A, ADAMTS7, ADAMTS9, ADAMTSL1, ADAMTSL4, ADCY3, ADGRB3, ADGRL2, AFAP1L2, AFG2A, AFP, AGFG2, AGRN, AHNAK2, AIMP2, AJM1, AK4, AK5, AKAP7, AKR1B10, ALDH16A1, ALDH1A3, ALDH3B1, ALDOC, ALG10B, ALKBH2, ALMS1, ALYREF, AMOT, AMOTL1, ANGPTL4, ANKRD35, ANKRD36, ANKRD36B, ANKRD39, ANKZF1, ANLN, ANP32B, ANP32E, ANXA4, AP1S3, APEX2, APOBEC3B, ARAP3, ARHGAP10, ARHGAP11A, ARHGAP19, ARHGAP33, ARHGDIA, ARHGEF3, ARHGEF39, ARL13B, ARL6IP1, ARL6IP6, ARLN, ASF1B, ASPM, ATAD2, ATAD3A, ATAD3B, ATAD5, ATG4C, ATOSA, ATP8B1, ATP8B2, ATRIP, AUNIP, AURKA, AURKB, B3GLCT, BARD1, BBC3, BCL2, BCL2L12, BCL6, BCL7C, BEND3, BIRC3, BIRC5, BLM, BMAL2, BNIP3, BNIP3L, BOP1, BORA, BRCA1, BRCA2, BRD8, BRIP1, BRIX1, BRSK1, BTG1, BTG2, BUB1, BUB1B, BUB3, BUD13, C12orf75, C14orf132, C18orf54, C19orf25, C1QBP, C1QTNF2, C1RL, C1S, C1orf21, C1orf226, C1orf35, C21orf58, C22orf23, C2orf69, C3, C4orf46, C5, C5orf34, C9orf40, CA9, CABLES2, CACNA2D1, CACYBP, CALCOCO1, CALHM5, CALML4, CAMK1, CARHSP1, CARS2, CASP2, CASP8AP2, CBFB, CBR3, CBX2, CBX5, CCDC102B, CCDC137, CCDC138, CCDC14, CCDC15, CCDC150, CCDC18, CCDC34, CCDC59, CCDC77, CCDC86, CCHCR1, CCNA2, CCNB1, CCNB2, CCNE1, CCNE2, CCNF, CCNG2, CCP110, CCT4, CCT5, CD200, CD68, CD83, CDAN1, CDC20, CDC25A, CDC25B, CDC25C, CDC45, CDC6, CDC7, CDCA2, CDCA3, CDCA4, CDCA5, CDCA7, CDCA7L, CDCA8, CDH11, CDH13, CDH6, CDK1, CDK2, CDK4, CDKN1A, CDKN2AIP, CDKN2D, CDKN3, CDT1, CEBPD, CENPA, CENPC, CENPE, CENPF, CENPH, CENPI, CENPK, CENPL, CENPM, CENPN, CENPO, CENPP, CENPQ, CENPU, CENPV, CENPW, CEP128, CEP135, CEP15, CEP152, CEP192, CEP295, CEP55, CEP57L1, CEP72, CEP78, CEP83, CEP85, CEP85L, CEP89, CFB, CHAC2, CHAF1A, CHAF1B, CHCHD3, CHEK1, CHI3L2, CHORDC1, CHPT1, CHRNA5, CHST10, CHST15, CHST2, CHTF18, CIP2A, CIT, CITED2, CKAP2, CKAP2L, CKAP5, CKLF, CKS1B, CKS2, CLCA2, CLGN, CLIP3, CLN6, CLSPN, CMC2, CMC4, CMKLR2, CMPK2, CMSS1, CNOT10, CNTLN, CNTNAP3, CNTRL, CNTROB, COA6, COG6, COL1A2, COL4A5, COL4A6, COL8A1, COMMD4, COQ2, COXFA4L2, CP, CPA4, CPAP, CPE, CPM, CPSF3, CREBRF, CRISPLD2, CSE1L, CSK, CSRP2, CSTF2, CTDSPL2, CTIF, CTNNAL1, CTPS1, CTSD, CUL7, CWF19L2, CXCL2, CXCL3, CXCL8, CYB5D2, CYBRD1, CYCS, CYFIP2, CYGB, CYP26B1, CYP27C1, CYP2S1, DACH1, DARS2, DAZAP1, DBF4, DBF4B, DCAF15, DCBLD1, DCK, DCLRE1B, DCLRE1C, DCPS, DCTPP1, DCUN1D3, DDIAS, DDIT3, DDIT4, DDX11, DEK, DEPDC1, DEPDC1B, DEPP1, DERA, DET1, DHCR7, DHFR, DHRS3, DIAPH1, DIAPH3, DKC1, DLGAP5, DNA2, DNAAF9, DNAH1, DNAH11, DNAI3, DNAJB9, DNAJC9, DNHD1, DNMT1, DNMT3B, DOCK11, DOCK4, DOCK6, DOHH, DONSON, DPF1, DSCC1, DSN1, DTL, DTYMK, DUS3L, DUT, DYNC2I2, DYRK1B, E2F1, E2F2, E2F7, E2F8, EBNA1BP2, ECM2, ECT2, EDIL3, EED, EEF1E1, EFCAB7, EGLN1, EGLN3, EIF1AX, EIF2B5, ELOVL6, ELP5, EMC8, EME1, EMG1, EMP2, EPS8L2, ERCC6, ERCC6L, ERI1, ERI2, ESCO2, ESF1, ESPL1, ETS2, ETV4, EXO1, EXOC3L2, EXOC6B, EXOSC10, EXOSC2, EXOSC3, EXOSC5, EXOSC8, EXOSC9, EZH2, EZR, F11R, F2RL1, FAABTP, FADS2, FADS3, FAF1, FAIM, FAM110A, FAM110B, FAM111A, FAM111B, FAM161A, FAM162A, FAM174A, FAM229B, FAM81A, FAM89A, FANCA, FANCB, FANCC, FANCD2, FANCE, FANCG, FANCI, FANCL, FANCM, FAP, FARSB, FBL, FBLN7, FBN1, FBXO17, FBXO43, FBXO5, FDXR, FEN1, FERMT3, FGD1, FGF2, FGF5, FGFR3, FHOD1, FHOD3, FIGNL1, FILIP1L, FIRRM, FIZ1, FKBP4, FKBP5, FLRT2, FMO3, FN3KRP, FOSL1, FOXM1, FOXP2, FOXRED1, FRG1, FUS, FYN, G2E3, GAA, GABPB1, GALC, GALNT5, GARNL3, GART, GAS2L3, GAS6, GASK1B, GDF15, GEMIN4, GEMIN6, GEN1, GFER, GGCT, GGT1, GINS1, GINS2, GINS3, GINS4, GJC1, GJD3, GLDN, GLI2, GLMN, GLO1, GMIP, GMNN, GMPS, GNB4, GOPC, GPATCH11, GPATCH4, GPC6, GPD2, GPN3, GPR137C, GPR155, GPR19, GPR37, GPR68, GPR87, GPRC5B, GPRIN1, GPSM2, GRK6, GRPEL2, GRWD1, GTPBP3, GTSE1, GXYLT2, GYS1, H1-2, H2AC6, H2AX, H2AZ1, H2BC12, H2BC21, H2BC5, HADH, HAPLN1, HASPIN, HAT1, HAUS1, HAUS2, HAUS3, HAUS4, HAUS5, HAUS6, HAUS7, HAUS8, HBP1, HEBP1, HEG1, HELLS, HES1, HIPK3, HIRIP3, HJURP, HK2, HMBS, HMCN1, HMGA1, HMGB1, HMGB2, HMGB3, HMGCS1, HMGN2, HMGN5, HMMR, HNRNPA1, HNRNPA2B1, HNRNPAB, HNRNPD, HNRNPF, HNRNPL, HNRNPR, HPF1, HPRT1, HROB, HSP90AA1, HSPA14, HSPA1B, HSPA8, HSPD1, HSPE1, HSPG2, HSPH1, ICOSLG, IDH1, IDO1, IDUA, IFI30, IFRD2, IFT140, IFT20, IFT25, IFT70A, IGDCC4, IGFBP3, IGFBP4, IL11, IL1A, IL1B, IL32, IL6, IL7R, ILKAP, INAVA, INCENP, INPP5A, INPP5F, INSIG1, INTS7, IPO5, IQGAP3, IRX3, ITGB1BP1, ITGB3BP, ITGB8, ITPK1, ITPR1, JMY, JPT1, KCND2, KCNQ5, KCTD11, KCTD6, KDM3A, KDM4B, KDM4C, KDM6B, KDM7A, KIAA0586, KIAA1549L, KIF11, KIF14, KIF15, KIF18A, KIF18B, KIF20A, KIF20B, KIF21A, KIF21B, KIF22, KIF23, KIF24, KIF2C, KIF4A, KIF5C, KIFC1, KLF4, KLF6, KLHDC4, KLHL14, KLHL24, KLHL4, KLHL42, KLHL7, KMT5A, KNL1, KNSTRN, KNTC1, KPNA2, KPNB1, KRI1, KRT79, KYAT1, LBP, LBR, LCORL, LFNG, LIG1, LIN52, LIN9, LIPE, LMF1, LMNB1, LMNB2, LOX, LPIN1, LRIG3, LRP1, LRP10, LRP1B, LRP8, LRR1, LRRC20, LRRC45, LRRC8C, LRRCC1, LSM2, LSM3, LSM4, LSM5, LSM6, LSS, LTV1, LURAP1L, LY6D, LYAR, LYNX1, LYPD6, LZTFL1, MAD2L1, MAGEA1, MAGED1, MAGOHB, MAMLD1, MAN2B1, MANEA, MANEAL, MAP1LC3A, MAP3K14, MAP7D2, MASP1, MAST4, MASTL, MBD5, MBNL3, MBOAT1, MCC, MCM10, MCM2, MCM3, MCM4, MCM5, MCM6, MCM7, MCM8, MCMBP, MCUB, MDC1, MDM2, MED9, MELK, METTL4, MGME1, MIB2, MICU3, MIMS2, MIS18A, MIS18BP1, MKI67, MKNK2, MLC1, MMP19, MMS22L, MN1, MND1, MNMIP1, MNS1, MPHOSPH6, MPHOSPH9, MPI, MPP1, MR1, MRE11, MRPL1, MRPL15, MRPL46, MRPL9, MRPS18B, MRTO4, MSH2, MSH6, MSMO1, MSX1, MT1E, MT1X, MT2A, MTBP, MTERF3, MTFR2, MTG1, MTHFD1, MUTYH, MXD1, MXD3, MXD4, MXI1, MXRA5, MYBL1, MYBL2, MYC, MYEOV, MYO19, MYO1E, MZT1, NAA38, NABP1, NASP, NATD1, NBEA, NBEAL1, NCAM2, NCAPD2, NCAPD3, NCAPG, NCAPG2, NCAPH, NCAPH2, NDC1, NDC80, NDE1, NDRG1, NDUFAF4, NDUFAF6, NEBL, NECTIN1, NECTIN4, NEDD1, NEDD9, NEIL3, NEK2, NEMP1, NET1, NETO2, NEURL1B, NFATC2IP, NGEF, NHP2, NIF3L1, NIPAL3, NLGN1, NME3, NMNAT2, NOC4L, NOD1, NOL11, NOL12, NOLC1, NOP16, NOP56, NOP58, NOTCH1, NPM3, NPTX1, NQO2, NR2C2AP, NRDE2, NRG1, NRGN, NRM, NRN1, NRP2, NSD2, NSMCE4A, NT5C3A, NT5E, NTN4, NUBP1, NUCLEOLIN, NUDC, NUDT1, NUDT15, NUF2, NUFIP1, NUP107, NUP155, NUP188, NUP205, NUP35, NUP37, NUP50, NUP54, NUP62, NUP85, NUP88, NUP93, NUPR1, NUSAP1, OAS3, OBI1, OGG1, OIP5, ORAI3, ORC1, ORC3, ORC6, OSBPL6, OSGIN1, OXCT1, P4HA1, PA2G4, PABIR2, PAGR1, PAICS, PAPPA, PAPPA2, PAQR4, PAQR8, PARP1, PARP2, PARPBP, PASK, PAXIP1, PAXX, PBK, PBX3, PBXIP1, PCDH10, PCDH17, PCDHB13, PCDHB14, PCDHB16, PCDHB2, PCDHB5, PCDHB6, PCDHB7, PCDHGA1, PCDHGA10, PCDHGB1, PCDHGB2, PCDHGB7, PCGF6, PCLAF, PCNA, PCNT, PDCD4, PDCD5, PDGFRL, PDK1, PDK4, PDRG1, PDSS1, PFAS, PFKFB3, PGBD1, PGM2L1, PGP, PHF19, PHF5A, PHGDH, PHIP, PHLDA2, PHLDA3, PHTF2, PIF1, PIGX, PIMREG, PKD1L1, PKMYT1, PKN3, PKP4, PLBD2, PLCB3, PLCE1, PLCXD1, PLD3, PLEKHA8, PLEKHG5, PLEKHO1, PLEKHS1, PLGRKT, PLK1, PLK3, PLK4, PLOD2, PLP2, PLPP1, PLPP4, PLS1, PLXDC2, PLXNB1, PLXNB3, PMF1, PMS1, PMS2, PNP, PNRC1, POC1A, POC5, PODNL1, POFUT4, POGLUT3, POLA1, POLA2, POLD1, POLD2, POLD3, POLE, POLE2, POLE3, POLQ, POLR1E, POLR3G, POLR3K, POP7, PPARG, PPAT, PPFIA4, PPIF, PPIH, PPIL1, PPM1G, PPP1R3B, PPP1R3C, PPP2R3A, PPP2R3B, PPP2R5B, PPP5C, PRC1, PRIM1, PRIM2, PRIMPOL, PRKDC, PRMT3, PRPF19, PRPF4, PRPS1, PRPS2, PRR11, PRRG1, PRXL2B, PSD3, PSIP1, PSMC3, PSMC3IP, PSMG1, PSMG2, PSMG3, PSRC1, PTBP1, PTCHD4, PTDSS1, PTGES3, PTGR1, PTGS2, PTMA, PTPN3, PTPRU, PTTG1, PUM3, PUS7, PXMP2, QNG1, QTRT1, QTRT2, RAB3B, RACGAP1, RAD18, RAD21, RAD51, RAD51AP1, RAD51C, RAD54B, RAD54L, RAN, RANBP1, RANGAP1, RASSF1, RASSF4, RBBP7, RBBP8, RBL1, RBM14, RBM38, RBMX, RBMXL1, RCC1, RCCD1, RECQL4, REEP4, RELL1, RELT, REPS1, RFC2, RFC3, RFC4, RFC5, RFLNB, RFWD3, RFXAP, RGS1, RHBDL3, RHNO1, RMI1, RMI2, RNASEH2A, RNASEH2B, RNF138, RNF168, RNF26, RNPS1, ROS1, RP9, RPA1, RPA2, RPA3, RPIA, RPL22L1, RPL39L, RPP25, RRAD, RRM1, RRM2, RRM2B, RSPO3, RSRC2, RTKN2, RTTN, RUMY1, RUMY2, RUMY4, RUNX3, RUSC1, SAAL1, SACK1D, SAE1, SAMD1, SAP30, SAPCD2, SASS6, SATB1, SCARA3, SCD, SCLT1, SCN3A, SCN9A, SEH1L, SEMA3B, SEMA3C, SEMA5A, SENP1, SEPHS1, SERINC2, SERPINE1, SERPINE2, SESN1, SESN2, SF3A2, SF3B3, SFI1, SGO1, SGO2, SGSH, SH2B3, SH3BGR, SH3RF2, SHC4, SHCBP1, SHISA2, SHISAL1, SIGMAR1, SIL1, SIRPA, SIVA1, SKA1, SKA2, SKA3, SKP2, SLBP, SLC12A2, SLC16A3, SLC16A4, SLC17A5, SLC18A2, SLC19A1, SLC1A1, SLC1A3, SLC1A4, SLC25A10, SLC25A28, SLC25A40, SLC25A5, SLC29A1, SLC29A4, SLC2A10, SLC2A3, SLC30A1, SLC37A4, SLC43A2, SLC43A3, SLC47A1, SLC5A6, SLC67A1, SLC6A9, SLC9A7, SLCO2A1, SLCO3A1, SLCO4A1, SLF1, SLFN11, SLFN5, SLITRK6, SLX4, SMAGP, SMC1A, SMC2, SMC3, SMC4, SMC6, SMCHD1, SMG9, SMIM3, SMS, SNPH, SNRNP40, SNRNP70, SNRPA, SNRPA1, SNRPB, SNRPD1, SNRPD3, SNRPE, SNRPG, SNX5, SOD2, SORD, SORT1, SOX4, SPAG4, SPAG5, SPATA33, SPC24, SPC25, SPDL1, SPHK1, SPIN4, SPINDOC, SPRY3, SQLE, SREBF2, SRRT, SRSF1, SRSF2, SRSF3, SRSF4, SRSF7, SS18L2, SSRP1, ST3GAL3, ST3GAL4, ST3GAL5, ST6GAL1, STARD4, STAT2, STC1, STC2, STIL, STIP1, STMN1, STOM, STRIP2, SUCNR1, SULF1, SUPT16H, SUSD6, SUV39H1, SUV39H2, SVIP, SYNC, SYNE2, SYT11, TACC2, TACC3, TAF1A, TAF5, TAF6, TAGLN2, TARS3, TBC1D1, TBC1D17, TBC1D2, TBC1D31, TBC1D8B, TBCD, TBCEL, TBXAS1, TCAF2, TCF19, TCF7, TCHP, TCIM, TCOF1, TCP1, TCP11L2, TCTN1, TDP1, TEDC1, TEDC2, TELO2, TEP1, TERT, TEX30, TFAM, TFAP4, TFDP1, TGFA, TGFB2, THAP11, THBS3, THOC1, THOP1, TICRR, TIFA, TIMELESS, TIMM10, TIMM21, TIMM8A, TIPE1, TIPIN, TJP2, TK1, TLNRD1, TMEM106C, TMEM107, TMEM109, TMEM150A, TMEM209, TMEM45A, TMEM97, TMPO, TNFRSF10B, TNFSF9, TOE1, TOM1, TOMM40, TONSL, TOP2A, TOP3A, TOPBP1, TP53I3, TP53INP1, TP53INP2, TP73, TPP1, TPRKB, TPST1, TPX2, TRA2B, TRAF2, TRAIP, TRANK1, TRAP1, TRIB3, TRIM22, TRIM47, TRIM59, TRIP13, TRNAU1AP, TROAP, TRPC3, TRPM4, TRPM8, TSC22D3, TSEN2, TSPAN12, TTF2, TTI1, TTK, TTL, TUBA1A, TUBA1C, TUBB4B, TUBB6, TUBG1, TUBGCP3, TYMS, TYRO3, U2AF1, UBALD2, UBASH3B, UBE2C, UBE2E2, UBE2H, UBE2S, UBE2T, UBR7, UCHL5, UCK1, UCK2, UGCG, UHRF1, UNG, UPF3B, UPP1, USP1, USP13, USP37, UTP20, UTP4, VANGL1, VCAN, VLDLR, VPS9D1, VRK1, VSIG10, WBP11, WBP4, WDHD1, WDR4, WDR5, WDR62, WDR74, WDR76, WDR89, WEE1, WIPI1, WRAP53, WSB1, XRCC1, XRCC2, XRCC3, XRCC4, YEATS4, YPEL2, YWHAH, ZDHHC1, ZDHHC13, ZDHHC9, ZFP36L2, ZFPM2, ZFYVE19, ZGRF1, ZHX2, ZIK1, ZMAT3, ZMYND19, ZNF22, ZNF331, ZNF367, ZNF432, ZNF470, ZNF473, ZNF488, ZNF519, ZNF528, ZNF529, ZNF551, ZNF684, ZNF709, ZNF714, ZNF85, ZNF93, ZP1, ZW10, ZWILCH, ZWINT
Column: cddis2013412x8.xls-DEGs-48h-Symbol
Caption: Click here for additional data file

Paper: PMC3920930
